Gene lists read by software from the paper's tables and supplementary files (Rummagene). Names were converted to human gene symbols, whatever the organism studied; row order is not kept.

Genes (51): MT3, DSCAM, MARCKSL1, RFTN2, OLFM1, TSC22D1, SQSTM1, GAP43, MTMR2, BRINP3, SPP1, SAT1, SOX2, NAV3, SOD2, IFI6, GNB1, ASRGL1, ENO1, FERMT1, GUK1, HNRNPA3, OLIG1, ATCAY, METRN, SCN3A, PPA1, CORO1C, MTSS2, SLC5A3, SDC3, PCSK1N, GFAP, GRIA4, SMOC1, ASPNAT, PIP4K2A, RIT2, TAPBP, FAM107A, SLC3A2, CLIP2, PCDH11Y, P2RX7, PRKAR1A, MARCKS, JUND, ZMAT1, CCDC85B, HPRT1, COTL1
Column: 401_2026_2981_MOESM6_ESM.xlsx-OPC_E4_vs_E3_WM-Gene

Genes (16): ASRGL1, HPRT1, ASPNAT, SQSTM1, GNB1, MT3, SOX2, SAT1, GUK1, SDC3, GFAP, SLC3A2, SOD2, PPA1, PRKAR1A, ENO1
Column: 401_2026_2981_MOESM7_ESM.xlsx-OPC_E4_vs_E3_Up_WM-Molecules

Genes (7): GRIA4, DSCAM, P2RX7, SCN3A, TSC22D1, PIP4K2A, RIT2
Column: 401_2026_2981_MOESM7_ESM.xlsx-OPC_E4_vs_E3_Down_WM-Molecules

Genes (304): NSMF, ITPKB, VGF, HERC6, HNRNPF, SDS, ITGB8, DDR1, SMARCA4, DOK6, SRSF12, GATM, RIMBP2, LRP3, AZGP1, CNPY3, STAT1, H2AC6, BCL2L2, NME1, STMN2, RND1, SPP1, STX1A, SLC32A1, NIPAL2, ARHGAP36, DDIT4L, MT-ND4, NIF3L1, GRIP2, SELENOF, EIF2AK2, MMP28, THY1, EPHB6, ZMAT4, LINGO1, SCG3, SGTA, ARMCX6, MT1G, C2CD2L, RAB13, KIAA0930, ADGRA3, GRIA3, DNAJB6, IER3, AGAP2, WSB2, HSPH1, C1QA, PHGDH, CHD5, IFIT3, PLOD3, TMEM47, MT1E, CA11, ARK2C, MAP3K10, TCEAL9, PCNT, DPP6, MKNK2, SRRM4, GSTP1, WDR37, GNG3, NMNAT2, PAK6, LCP1, NCEH1, PHF24, SYN1, FGF14, PMS2, HPCA, GRIPAP1, HOMER3, GAD2, HDGF, GRIK1, ADAM11, CCDC124, STMN4, HSPA1B, MGST3, OGDHL, GSS, CMIP, TMSB10, FZR1, AHSA1, MAP1LC3A, GABRB2, KCNJ10, PRKAR1B, CNIH2, IL17RB, SOX2, PPP4R2, PYURF, GRIK5, TMEM130, ETNPPL, PRSS23, RTN1, MED29, BORCS5, MRAS, NDFIP2, BGLAP, KNDC1, ZMIZ2, S100A4, IQSEC1, UNC79, RAB3C, MPPED1, IGSF21, WARS1, RUSF1, CBX6, MT-ND6, SATB2, EEF2, SLC5A3, KIAA0513, SST, CAMK1G, CABLES1, FCGBP, F3, IDH2, CELF3, TRIM9, HOMER1, CRYL1, ATOX1, MT1F, UNC80, JMJD6, SERPINH1, DNAJB1, SREBF2, REPS2, AKAP5, PITPNM3, TCF25, MIA, MT-CO3, ACP2, SCG5, COX6C, C1QC, CRTAC1, VSNL1, RXRA, DHRS12, TCAP, EVL, MT-ND2, TAMALIN, SLC25A48, HLF, BASP1, HSPB8, BRINP2, LAMP5, NDUFA10, NETO1, EIF3A, RPH3A, SHMT1, DLGAP1, SMIM10L2B, STARD7, DDA1, CD68, TSPYL2, SPTBN2, CACNB3, ANAPC16, EXTL1, GABRA5, ZFP36L1, SHANK2, SULT4A1, BTBD8, GABRA2, SYT7, DLG4, SLC38A2, HSP90AA1, GABRA1, HSPA1A, SPR, NPEPL1, CD24, AQP1, SLC7A2, RNF157, CRB2, PFKP, MT-CYB, GRIN2A, NCS1, CAMK2N2, PCNX2, P4HA1, SLC25A23, SAP30BP, AHI1, SPACDR, CAMKV, PLIN4, EZR, FAM181B, CES4A, RMP64, DLGAP2, CRYAB, PSMB2, XKR4, DGKB, PDP1, SCIN, IQSEC2, NQO2, ADM, DLGAP4, CRYM, HSPB1, MRTFB, CCNY, SLC1A2, CIRBP, NAPA, SLC6A7, AP1S1, KSR2, DNASE1L1, IQSEC3, CDH22, COXFA4, HSPE1, KCNN3, SLC6A1, PDZD2, MT3, HNRNPH3, NOG, PLXNA4, ITGB1, KCNB1, CD63, CYP4X1, USP5, MGAT4B, SCN8A, ID3, PLIN5, TLN2, SYNPO, ST3GAL3, RAMP1, GPI, LY6H, ATP1A3, VPS39, IGFBP5, TLR7, SLC6A17, PHACTR1, WIF1, MT-CO2, TARBP1, SEPTIN5, SERPINB9, B2M, TNPO2, TYROBP, CXCR4, SERF2, SGSM2, MTMR7, NSG1, CHGA, RUNDC3A, MT-ATP6, ITGA3, LYRM9, GRIK2, SLC44A1, ALDH1L1, SYNGR3, SAP25, IDS, QDPR, CDK16, BSN, DDIT4
Column: 401_2026_2981_MOESM12_ESM.xlsx-LBD_vs_Ctrl_L1-Gene

Genes (566): CRMP1, ABCA10, ARPC3, LIMS2, REPS1, SEMA3G, TSNARE1, RUSF1, FBXO41, EIF3A, ARL10, DOK6, BAG1, PA2G4, ZMAT4, TCEAL9, ARFGAP2, TSR1, ALKBH5, TAMALIN, MAP1LC3A, DHRS12, CCDC34, IL17RB, CD63, AQP4, CTSO, CORO7, CDH18, SELENOF, KCNQ3, DDX17, HERC6, COQ3, ITGB8, TRAPPC1, PLPPR5, MYL6, TMSB10, TMOD2, LRP3, BCKDK, AZGP1, VOPP1, ZFP36L1, KCNS2, PCDHGC3, TFPT, TUBG2, TSPAN7, RANGAP1, SUGT1, PCDHGC5, PITPNM3, PIH1D1, EFR3B, RHOBTB2, ITPKB, NPEPL1, CLTA, NDUFS6, TMEM128, KRT222, POLRMT, EDN1, STS, BRI3BP, PLEC, EEF2, GABRG3, DCTN2, ARHGEF2, PLEKHA2, MTMR7, SFXN1, RMP64, UNC80, TSPOAP1, YY1, DICER1, TLN2, SORBS2, MRFAP1L1, ACTN4, TSPYL1, TMEM222, TREM2, SLC6A17, VWA5A, PPP1R8, COXFA4L2, SELENON, MEF2C, RPH3A, LARP1, RTF2, ACTR1B, KLHL21, UBAP2L, CFAP221, UBE2T, CALCOCO1, LDB1, INSYN1, SPR, EPDR1, FCGBP, ASS1, IER5, CHI3L1, VWA8, NIPAL2, HOMER3, FIBP, SUMO2, PTPN3, NGRN, PPFIBP1, CYSTM1, TRAPPC6A, NAT14, RBM24, EFHB, KIF5C, RASGRP1, UPP1, HERC4, PAK6, HNRNPUL1, NFIL3, CNTNAP2, SRSF12, SCG5, PRMT8, DCAF11, ETNPPL, DUSP4, APLN, DPP10, SPARCL1, PTMS, ADCYAP1, AGL, GPI, SAE1, CCN3, ZSWIM9, HYAL2, FADS2, PURA, DNASE1L1, SLC3A2, LSAMP, CSMD1, GSTP1, COX14, RAMP1, DECR1, SIDT1, KATNB1, ABHD12, EGLN1, SLFN5, MDH1B, SV2C, ALDH1L1, C1QL1, SLC25A11, KCNJ10, PSMB2, TRHDE, ATXN1, TM7SF2, PURB, CELF2, SPAG16, CLN6, EXOSC6, SERPINE2, CAPRIN2, MAST3, NME3, DDIT4, AGBL4, DCC, MSRB2, GSTA4, C9orf78, MAEA, DGKB, SGTA, ULK1, OMD, FRS3, IGFBP5, PLIN5, PDE6B, FBXO16, ASMTL, TMEM94, LUZP2, AQP1, MGMT, CREB3L2, RGS20, PLCB1, PABPC4, SCN1B, HIGD1B, DDOST, BBS5, N4BP2L1, HNRNPR, ACSBG1, NDUFA10, ATP5MC3, RNF157, LGALS3, RNF19A, HSPE1, TTC8, EXOC1, EFEMP1, BBLN, ETV5, FAM50B, MT1E, CRYL1, HSPA1A, SGTB, ASPHD2, PDZD11, CDH9, CXCR4, TNXB, OGDHL, OPTN, CLTB, RIMKLB, FH, B4GALNT1, POLR2F, TESC, GABRA5, NPEPPS, FBXO2, USP47, SPP1, PAMR1, RBM3, SSBP3, ORAI2, CNPY3, PNRC2, GSS, SUSD1, XRCC6, CCK, CDH4, COPS9, NUP93, ZNF316, STMN4, BAHCC1, LYRM9, INPP5J, PHB1, OXA1L, STX17, ATCAY, CSTF3, GADD45A, ARMCX3, CFAP20, GNB1, TAGLN, PHGDH, CAPN2, SLC35A1, TGOLN2, MT-ND4, RAB2A, MLIP, RMDN1, SAFB, SNCA, GRIK1, QDPR, KIF1A, TMEM47, SNX27, NME1, CYB5R3, GABRA3, WDR13, NDUFB6, SQSTM1, SERF2, ZNF502, TNPO2, TRAPPC11, DNAJB6, HSPA1B, LRRC40, CMPK2, S100A4, HNRNPF, PCSK1, CDKN1B, NSMF, LMOD1, THPO, MT-ND2, NELFCD, CA11, DLG4, BCR, JMJD6, SYNPO, RANBP9, NAT16, ANAPC15, OCIAD2, ICA1L, TYROBP, GTPBP1, SLC38A2, WIF1, FARSB, PDCD5, HDGF, TASP1, SLC1A2, IFITM3, DPH6, BABAM2, KCNN1, UQCRQ, ACP2, MED15, NEBL, SRXN1, CYBB, MT-CO3, EZR, PLAT, GLRX5, DUSP22, BRI3, ZBED8, ST8SIA1, DHDDS, DMAC2L, CBX7, SPTBN2, COBL, REXO2, HSPD1, ZNF385D, PET100, PPARGC1B, KHDRBS1, GK5, CES4A, CREBL2, KIT, CIRBP, ANP32E, UNC13C, CCT6A, SPA17, UBOX5, GRM1, SLC35F6, FKBP8, ENHO, PYURF, ACTR3, DUSP6, ID1, MT3, HSPA2, SYNM, DERL1, RTL8C, S100A6, API5, KCNIP1, BTN3A2, CRHR2, TUBB2A, SLC44A1, CAMLG, ZNHIT6, UQCC3, GLP2R, MYO1B, SNN, PGP, HSPB1, MT-ND3, PPP4R2, GNG4, BBS7, RNF150, LANCL1, SERPINF1, SRRM4, MAP4K4, SOX2, ST6GAL2, F3, PDE7B, MMP28, CRYAB, CYP4X1, ST3GAL3, BCKDHA, TARBP1, GRIK2, ATP1A2, NETO1, JDP2, GRB2, CABCOCO1, HSPB8, SLC6A1, TCIM, ASB3, IQSEC1, PRRC2A, PAK1, SLC5A3, DDR1, MTLN, MRFAP1, CD38, IGSF21, KCNJ4, C1QA, COX11, PBXIP1, WSB2, MRTFB, PGAP3, TSG101, AHSA1, TRAPPC9, SMTN, ANKRD62, TSPYL2, SYTL2, POLR2L, UBA1, MGST3, TBC1D9B, NMNAT2, AURKAIP1, CBX6, UBAP2, PMS2, UBFD1, SGSM2, NDUFA11, DBI, MAF1, NAA38, SEC14L2, TCEAL3, FZR1, IDH2, PEX19, BTBD2, SDF2, DNAJC11, AEBP1, KIAA0930, PHACTR1, TAC1, GADD45GIP1, ZSWIM8, IQSEC3, RAB35, DLGAP4, GABRA1, CCDC12, PFKP, SNCG, AHI1, FAM149A, RUNDC3A, LPL, CTSZ, SERPINB9, EMD, HNRNPH3, SH3GL2, DYNLL1, NQO2, RXRA, COMMD9, DHX58, ANKRD46, CLIP2, SFRP2, TUSC1, TAPBP, SCG3, SEPTIN11, H1-10, SNRPD2, MAF, SPCS1, LRP8, CRELD1, ANAPC16, NUDT16L1, UBTF, CA4, PCLO, MT1G, MED29, PEX5L, PLEKHB1, GFOD1, HS6ST1, DDA1, TRANK1, HMG20A, GRM3, TRIM9, CYB5R1, MAP3K10, STAC2, COMMD1, ELK1, SH3RF1, ACADSB, SPPL2B, F8, GAD2, GCA, PLEKHO1, BTBD8, HNRNPA2B1, CNOT8, RIMS2, RAB11B, CDK16, COG1, AKAP5, BAZ1B, NRIP3, CPNE4, SMIM10L2A, TBC1D24, BCL2L2, SART3, NAA80, DNAJC21, TMEM259, EVL, ZMIZ2, BDKRB2, GYG2, ARSG
Column: 401_2026_2981_MOESM12_ESM.xlsx-LBD_vs_Ctrl_L23-Gene

Genes (491): SAFB, TRAPPC1, GNG4, CSTF3, EFHB, NPTX2, FADS2, SUGT1, ATP5F1B, XKR4, TCEAL3, MT-ND4, ENHO, GLP2R, CLTB, CWF19L1, GSTP1, MCRIP1, TREM2, KIT, ANO5, NUDT16L1, HERC4, TUSC1, CBX7, PSMB2, EVL, OXA1L, COX14, ZNF557, PLEKHO1, SEC14L2, GSTA4, STUM, CLTA, ADD2, MT1G, KHDRBS1, AGPAT1, PGBD5, EEF2, GABRA1, MGST3, PYURF, AMACR, NELFCD, CRMP1, LPL, RIMS2, PLIN5, TXNRD1, GABRA3, IDH2, FIBP, ZNHIT6, ATP5MC3, ZNF428, NMNAT2, SUMF2, MAEA, COX6C, ALDH1L1, LSAMP, ANKRD46, ARHGEF2, RMND5A, TLN2, CD63, PITPNM3, SPCS1, QDPR, MT-ATP6, OTUD7A, KCNV1, ACTR1B, RPH3A, PFKP, GADD45GIP1, SCG2, UNC80, BBLN, KIF5C, ZDHHC22, SDF2, IER5, DYNC1H1, MYL6, HIGD1B, CPNE6, DNAJB6, MAF1, KIF1A, SRSF4, UBTF, CERS4, IFITM10, HSPB8, PTMS, CABLES1, RGS20, MLIP, GPX4, NDUFB6, HSPB1, PNRC2, FAM81A, AURKAIP1, BCL2L1, SGTB, SMIM19, CELF2, FCGBP, RTL8C, CCDC124, ABHD12, HNRNPUL1, KCTD2, OCIAD2, CLIP2, FAM13B, SPARCL1, KCNB1, SYP, GABRG3, PCLO, PCDHGC3, GAD2, LASP1, COPS9, NGRN, POLR2F, SERPINB9, SERPINF1, HERC3, EXOSC3, KCNIP1, TNPO2, TAMALIN, FBXO2, IQSEC3, GTPBP1, RAB4B, F8, KCNS1, NETO1, SGTA, USP5, DLGAP1, UNC13C, SLC38A2, CENPX, ST3GAL3, SERINC3, TUBGCP5, ETV5, LRRC41, PPP1R1B, DDA1, MAST3, BTBD8, GRIK1, AGL, SLC1A2, B4GALNT1, LUC7L3, GPI, SDS, BCL2L2, PGP, TMEM150C, SQSTM1, SNRPA1, ZSWIM9, MRTFB, UQCRQ, PAK1, API5, CRYL1, NAT14, SPTBN2, PDE7B, BABAM2, MTMR7, GRAMD4, S100A6, HNRNPH3, DIO2, BDKRB2, TM7SF2, TMEM94, RNF157, GAD1, MT1E, HNRNPF, TUBB2A, TSPOAP1, CCDC12, SPR, IFITM3, LANCL1, YTHDF2, CBX6, SLC5A3, CNIH2, DLGAP4, SMIM10L2B, CAPN2, SCG3, IFT22, ACADSB, TSPAN7, TSNAX, PPP4R2, DPH6, ACTG1, COPG1, CHST10, PITRM1, ZNF302, IGFBP5, NUDC, PPM1A, REXO2, PA2G4, PCP4, ZSWIM8, SPMIP6, GRIK2, SRRM4, TRAPPC4, SUMO2, ZER1, SPTBN1, CFAP36, SYNM, RAMP1, NDUFS6, VWA8, GYG2, WSB2, AHSA1, RNF11, DNAJC21, DMAC2L, DYNC1LI2, ASTN1, HSPE1, PURB, RANGAP1, RHOBTB2, ALDH5A1, MT-CO3, CCNY, CDH4, EDN1, SEMA3G, MAP3K10, VSNL1, SLC3A2, CES4A, ARL10, KATNB1, TSPYL1, NQO2, MEF2C, MT-CYB, TSPYL2, SH3BGRL, ANAPC16, ATOX1, ST8SIA1, ATP6AP1, DBI, MED29, RETREG1, DGKB, DERL1, VPS11, EPDR1, MRFAP1L1, PCNX2, EXOSC6, HOMER1, FAM149A, NDUFS5, LYRM9, DOK6, RAB13, DUSP4, ORAI2, IFIT3, TRIR, CRYAB, CHST1, PLXNC1, DDX17, HDGF, RNF220, SYNPO, SGSM2, APH1B, PEX5L, MRFAP1, PHGDH, UBA1, IQSEC1, NR1D1, SLC25A11, EZR, ZNF385D, SCG5, TCEAL9, SUSD1, OCIAD1, ALKBH5, MT-ND2, CDKN1B, NDST3, DCLK1, EIF3A, EIF4E3, FADS1, ACP2, FJX1, APC, CD38, FZR1, SLC6A1, IFI44L, COX7C, NAXE, CA11, ELAVL2, PLCB1, AGBL4, WDR54, TUBG2, DUSP6, CCDC85B, ZNF316, ANAPC15, PURA, HS6ST1, CCN3, YJEFN3, SST, MED15, WDR13, RXRA, MAF, CTSO, FAM50B, GSS, PCDHGC5, DHDDS, WIF1, SSBP2, UQCC3, ME1, PDCD5, USP47, GADD45A, SCN1B, DCTN2, CACNA2D3, GRB2, SNCG, SNX27, ETNPPL, RTF2, SELENOF, ZNF449, SEC61A2, NUP93, MTCL3, LZTFL1, SEL1L, HMG20A, RBM3, MEGF6, LRP3, HSPA1B, SYTL2, RAB11FIP4, NME3, F3, PLPPR4, COX11, SPRED3, PPP1R8, LRP8, ADHFE1, HIVEP2, SOX2, HNRNPR, SNAP91, DDIT4, POLR2L, SERF2, GABRA5, FKBP8, MMD2, BBS5, HNRNPUL2, SNN, ARPC3, PTPN9, CDH12, TPD52L2, PIH1D1, HSPA1A, MT-CO2, CCT6A, TBC1D9B, EFR3B, RNF19A, SART3, NT5DC3, WDR86, MT-ND3, PAK6, CYB5R3, SLC4A4, TFPT, UBFD1, OMD, GABRA2, NSMF, EFEMP1, NEBL, CDK5, BTBD2, GOLT1B, AP3D1, STRAP, VWA5A, H1-10, GNB1, KIAA0319L, N4BP2L1, CNOT8, CYSTM1, MAP3K9, DCAF11, PLPPR5, JMJD6, PPFIBP1, HERC6, FSTL4, DHX58, ATXN1, ASB3, ACTR3, TAPBP, H1-4, ABLIM2, RNF150, ELK1, RUNDC3A, ECSIT, COPG2, COPS7A, PTOV1, MMP28, AP1S1, NDUFA10, KIAA0319, AZGP1, PMS2, PET100, RAB2A, HNRNPA2B1, GFOD1, EDEM1, DNAJC11, TARBP1, AEBP1, EXOC1, DPP10, MTLN, CDH18, CIRBP, CDK16, ANO10, FH, SH3RF1, TBC1D24, C9orf78, CAMLG, DYNLL1, SPP1
Column: 401_2026_2981_MOESM12_ESM.xlsx-LBD_vs_Ctrl_L4-Gene

Genes (769): SPATA7, NDUFS6, KIAA0319L, ANAPC16, TBC1D24, PDCD5, TMEM128, ARL10, HSPB1, ZNHIT6, ZNF385D, PYCR3, PAMR1, TOX3, ME1, DHRS7B, GPD1, AATF, LUZP2, RNF25, NAXE, SHANK1, YY1, DERL1, IFITM3, ZNF514, RAPH1, TSPOAP1, CXXC5, HSPA1A, RMDN1, HADHA, MGAT4B, CIPC, COG1, TMEM185A, EPDR1, TP53BP1, SYTL5, TMEM150C, ARMCX6, UNC80, THPO, GADD45A, TRIM9, SART3, BBS5, PLAAT1, PAK1, APC, SPCS1, DHRS12, ULK2, CORO2A, MTMR7, BAG1, MFSD8, SMARCA4, EFEMP1, PGP, TUBGCP6, MT-CO3, NETO1, CASQ1, FH, MED25, PTMS, GABRA5, BRI3, TMEM169, ZNF641, CRYAB, CCDC12, SSU72, RTF2, POLR3C, PDE10A, DHX58, SVEP1, MAST3, PIGS, PGBD5, STUM, CHST1, LASP1, NAA80, NIPAL2, NF1, PET100, SND1, CDH10, TMEM94, SYMPK, ACADSB, HNRNPH3, UBTF, GFOD1, HERC6, DMAC2L, ASAP2, SLC41A2, GDPGP1, FAM13A, ALKBH5, TIPE3, RBP1, ACTR3, BCL2L1, CLIP2, MTLN, BAZ1B, LHFPL1, TAC1, TSG101, MMD2, ZDHHC22, GNG4, MLIP, EPS8L2, ARPC3, HERC4, MT-ND2, TMEM259, CBX6, EDN1, DYNLL1, COBL, OPALIN, UBAP2, SAT2, RNF128, RIMKLB, PPID, TRPC4AP, COPZ2, LRIG1, PACS2, FARP2, RHOBTB2, NQO2, NSMF, TUBB2B, NELFCD, NDST3, IQCB1, PEX5L, SLCO1C1, TSR1, SLC44A2, LRRC41, FAM13B, GSTO2, SUGT1, CYB561D2, RMP64, NOP10, TAB3, HGSNAT, RPTOR, CYB5R3, PRRC2A, AFF2, RBM24, DEDD2, GARNL3, PPP1R8, CYB5R1, RABGAP1L, ODR4, MGST3, PLXDC1, MAL, CD63, LRRC3B, KCNV1, IGSF21, MEGF11, CNR1, GRM8, TMEM222, SYTL2, DCX, ATRX, LMNB2, PPP2R3A, DHFR2, GLP2R, NPEPL1, PHGDH, CRY2, VPS11, RGN, DTNB, FOXO3, TOMM70, PNMA8A, MRFAP1, DYNC1H1, GPR107, TFB1M, DGKG, EXOSC6, AGPAT4, NUDC, WARS2, GRIK3, NDUFAF6, FADS2, TAF6, SRRT, SGSM2, CIRBP, LANCL1, SERPINB9, NPTX2, TESC, CREB3L1, AGL, FOXN3, POU3F2, CDH12, GLRX5, RIDA, PEX3, ECSIT, CHURC1, SERF2, RASGRP1, ABHD12, FARSB, SPATA20, TUSC1, SNX27, LUC7L3, ZBTB4, SELENON, OXA1L, FECH, TKFC, LDB3, NOCT, NECAB2, KCNT2, ETNPPL, MTCL3, GSTCD, SLC35F6, ATG9B, PURB, FZR1, UBOX5, WSB2, MYL5, HNRNPUL2, LUZP1, S100A13, C6orf62, OCIAD2, PLAT, CLYBL, ATN1, TFPT, ACP2, HNRNPA2B1, OMD, SMIM32, ZMIZ2, AGA, NUCLEOLIN, EMX1, RNF157, PNRC2, CDH13, DOK6, BDNF, PFKP, SCG3, PRKCQ, LRP8, TSC22D3, GNAI3, PXDN, TMEM163, SNCA, SEL1L, C11orf24, EFHB, RIMS2, SGTA, NME5, ELK1, LARP1, PDE6B, LRSAM1, SUPT4H1, SLC7A4, MAP10, DNAJB6, DHCR7, MICAL1, AK8, TGOLN2, BCKDK, CRELD1, POGK, TCN2, NAV3, TAB1, PLAGL1, SLC35B1, NUP54, CLTB, GTF2H1, KDM2A, CDK16, PHB1, CTSZ, GADD45GIP1, SNRPA1, DPP10, FMN1, SUCLG2, AHNAK2, NPEPPS, EXOC1, CORO7, TSPYL1, DECR1, SERPINF1, SEMA3G, SNCB, SPR, PCDHGC5, QDPR, SDF2, NCBP2, DDOST, POLR2F, TRIR, NR1D1, AGT, IER5, RXRA, CAMLG, TMBIM1, COXFA4L2, PDCD4, XYLT1, FAM149A, FKBP8, KAT5, REPS1, CREBL2, TNPO2, DLG1, XPA, CHST10, CDH9, ANO10, CAPRIN2, DNAJC21, UBAP2L, DDIT4, MEGF6, SPA17, MT1E, ANP32E, TTC8, RAB3GAP1, EPHB6, NGRN, FBXO2, MRFAP1L1, GGT5, SQSTM1, FBXO7, DCTN2, KIFBP, CNIH2, COX14, TCEAL9, KLK7, HNRNPF, PCNX2, ABLIM2, AZGP1, DUS2, RUNDC3A, MMP28, SRSF4, ARHGEF2, XRCC6, CDH4, NFIL3, CNPY3, TXNRD1, CARM1, RAB11FIP4, SPTBN1, PGAP3, SLC35A1, EEF2, PIH1D1, ADTRP, CMTM5, HEXIM1, NRIP3, LYRM9, GABRA2, EXOC4, TAGLN, DUSP5, TBC1D9B, VWA5A, CPEB2, TPCN2, MCAM, SYNPO, PLEC, NBN, VEZT, RAB13, APEH, GALNT14, PPA1, OGFR, C1orf115, ARMH4, DNAJB1, CNTFR, MGAT4C, S100A9, ST8SIA1, UBE2L6, NUDT16L1, BCL2L2, SSBP3, PLCB1, RNF220, PLPPR5, ETFA, FADS1, MGMT, CSTF3, GTPBP1, CHCHD1, SKIC3, LRRC8A, WDR31, LRRC8B, ENOSF1, MARK1, CRYL1, AURKAIP1, WIF1, C9orf78, ASL, TRAPPC9, PIM3, MYT1, ALDH1L1, ARHGAP1, RANGAP1, APH1B, DCHS1, NEBL, ZNF449, MED15, SLC1A2, HDGF, BGLAP, MAP3K10, SMIM19, MT1G, NDUFB6, COPZ1, SELENOF, DNAJC11, MAP3K9, CFAP36, HIGD1B, PMS2, EIF3A, TARBP1, ROBO1, HSPB8, SLN, NAT14, SPTBN2, SYNM, PCDH17, PSMB2, TSPYL2, EGLN1, KLHL21, GRM1, GDPD5, PIR, NIT1, CTSO, BABAM2, EZR, AHSA1, TTL, GPI, REXO4, CNOT8, DUSP6, TPD52L2, RAMP1, HSPA1B, LMOD1, NUP93, PITPNM3, RMND5B, CD38, SUMF2, DDX60, ARPP21, TMED3, CCT6A, SNN, ARFGAP2, MT-CO2, SLC38A5, SLC3A2, NPY, CA11, RPRM, SLC5A3, BCKDHA, MMD, ETV5, IDH2, VSTM2A, SPPL2B, PAK6, GRIK2, HNRNPR, GYG2, CAPN2, TBC1D13, FCGBP, VGF, DUSP22, AP3D1, SPRY2, USP47, SLC25A23, ELMO2, PDE8B, AHI1, GSTA4, REV1, CDKN1B, WSB1, OPRK1, PRTFDC1, RGS20, CALCOCO1, TNXB, EVL, SUMO2, UNC13C, SPARCL1, MCOLN1, UQCRQ, MT-ATP6, VPS39, WDR54, DDX17, ZNF609, RAP1GAP, GLYATL2, TUBGCP5, PPEF1, RNF19A, SH3BP5L, ARIH1, MOXD1, CLEC19A, EXOSC3, DDX3Y, EFR3B, ORAI2, ZCCHC3, SPATA6, UBA1, FAM50B, EMD, KYAT3, BORCS5, RUSF1, ACTN4, BBS4, SAP30BP, YJU2B, DDRGK1, TM7SF2, CES4A, NPAS2, FHIT, HINT2, GRIK1, NDST1, FRS3, CYSTM1, VWA8, PPP1R11, API5, TNFSF13, PURA, PNN, CKLF, VPS25, SERPINE2, VCPKMT, STX6, CREB3L2, VSTM2B, STAT1, FAM20C, SUSD1, TRAPPC11, CSGALNACT1, CLN3, PPP4R2, PLEKHO1, COPRS, CLIP3, MED29, CRISPLD1, RNF150, SNCG, RETSAT, RCAN2, SCG5, CLIP1, SAE1, NMNAT2, PHLDB1, PA2G4, CEP83, IFT52, KCNIP1, SIGIRR, DNASE1L1, SCN1B, WDR13, RTL8C, IPO9, PSMD7, LGALS3, MYL6, ADCY3, ZNF428, CCDC34, PDGFRA, DENND1A, MFGE8, REXO2, CRMP1, ROBO2, ZSWIM8, BTN3A2, DDA1, COPS9, KIF1A, SLC25A11, SLC35H1, COX11, DPY19L3, BANF1, QPCT, GNAL, CCN3, TENM3, CHTOP, MAEA, LRP3, RPUSD3, CABLES1, TUBG2, AP2A2, PPFIBP1, SPP1, ADHFE1, TTC13, RMND5A, UQCC3, JMJD6, SSBP2, SLC38A2, UST, BTBD2, XAF1, NDUFAF2, SGTB, TSPYL4, ZNF316, PTN, ACTR10, CAPN1, SARM1, ITPKB, NRXN3, TAMALIN, DPH6, CENPX, RCN2, IQSEC1, WASF3, PABPC4, IRAK1, RNF227, NTNG2, APOOL, MKNK2, SHISA4, ALPL, MT-ND4, KNDC1, DHDDS, DNAJC10, F3, SCD, HS6ST1, NR4A1, SEC14L2, KIF19, KRABD4, HNRNPUL1, JDP2, H1-10, MT-ND4L, DUSP4, SH3RF1, HSPE1, SAFB, TCEAL3, C1QL1, ATP6AP1, PYURF, LMO7, GSS, CCDC124, CCSER1, RPH3A, DYDC2, SORCS2, DNAJA4, NGB, CARNS1, GSTP1, UBE2G2, MAP3K12, ST3GAL3, POLR1D, KIAA0319, ZSWIM9, ZNF292, MAF1, OLFM2, PEX26, MECR, PDZD11, TLN2, PEX19, IFITM10
Column: 401_2026_2981_MOESM12_ESM.xlsx-LBD_vs_Ctrl_L5-Gene

Genes (445): MT-ND2, HRH3, SART3, CRK, BBS5, SDF2, DIO2, CMTM5, RAP2B, KLHL21, YY1, TMEM240, SNCA, UBE2Q1, ATP2B2, ZNHIT6, SULF2, TENM3, AZGP1, ZMIZ2, LANCL1, CRPPA, GLDN, HSPA1A, ELK1, SSBP2, NDUFS6, SH3BP5L, SYNPR, RNF220, RAB3GAP1, HSPB2, CIRBP, GLCCI1, ZBED5, CARNS1, RTF2, LUZP1, DHCR7, TTC8, SERF2, EPDR1, MKNK2, NIPAL2, FBXO44, MUC20, CHURC1, WBP1L, EEF2, UQCC3, PJA1, BTBD2, GADD45GIP1, MTCL3, CYB5R3, SLC3A2, COL9A3, SNRPB, LMTK3, CNP, C1orf115, SYT5, SNX22, PLAAT4, DNAJA4, DGKG, HDAC8, HYCC2, SUGT1, MAPK9, RTL8C, MIEN1, TAC1, RASSF4, CRMP1, AURKAIP1, LUC7L3, RMDN1, CRKL, SLC25A23, LASP1, MADD, AQP1, WDR13, NFIL3, CNOT8, SPTBN4, HSPE1, STARD7, NETO1, SCN1B, SNCG, BGLAP, RNF112, NAB2, NAT14, MED29, CNIH2, ANAPC16, ACTR3, TMEFF1, SEPTIN11, MMD2, TMEM263, PADI2, TUBB2B, PURB, PIM3, CIZ1, TXNDC12, UBE2I, SNCB, TRAF3, SUMF2, STEAP2, PPID, ABHD12, FADS1, GAK, IDH2, AEBP1, RAC3, NR1D1, RUSC1, EMX1, RAPGEF4, DNAJB6, SNN, MRFAP1, TRMT112, CLTB, PXDN, LIX1L, HOMER1, PDZD2, XRCC6, SPAG16, SPTBN1, SCG3, USP47, RASSF2, ST8SIA1, S100A4, API5, BCL2L13, GADD45G, ARHGAP35, RUSF1, ARMCX2, LRPAP1, POLR2F, FTH1, DDX3Y, CSPG5, SEL1L, UST, HSPB8, ADHFE1, GON7, MT-ND4L, RANGAP1, NCS1, CIPC, WIF1, XPA, TMEM125, STRN, CA11, PLPPR5, TRPC4AP, EXOSC6, PLEKHO1, SLC25A11, KLC2, H1-10, FH, CHST1, UNC13C, NR3C1, SLC1A2, IRF9, SELENOT, PSMB2, UNC80, PRR18, AIF1L, POLRMT, SRRT, ZNRF1, TPST2, ACTN4, EXOSC3, GPD1, ITPKB, CRELD1, TMEM185A, IQSEC1, SLC38A2, LYRM9, ASPHD2, EZR, NGRN, CHTOP, VSTM2A, LGALS3, STRBP, PPM1A, SLC5A3, PPFIBP1, MT1F, FAM50B, GEM, HERC6, RNASE1, FADS2, VSTM2B, NUDT16L1, SWAP70, PFKP, GLRX5, MRFAP1L1, S100A9, LMOD1, SLC25A16, ETV5, KCNA2, TSPYL4, EPHA7, UQCRQ, FAM174C, MAST3, CCDC12, PHLDB1, AGPAT4, NUP93, KCNJ4, TNPO2, AFF2, OPALIN, WDR74, SEPTIN4, RIMS1, TPD52L2, DYNLL1, FOXN3, CAPRIN1, ZNF316, SUSD1, AHSA1, ZNF503, SAFB, CROCC, PDE8B, CNOT12, AARS1, PET100, HSPA1B, CHCHD1, ACP2, ACTG1, HNRNPR, MT1G, SNX21, PITPNM3, SPATA6, EIF4E2, BCL2L2, AGL, ADGRL3, CD82, CALCOCO1, VPS18, HERC3, SCD, PTN, RPRM, NAP1L5, PPP1R3C, TARBP1, SYTL2, ZGPAT, GNB5, ZNF428, NPEPPS, HHATL, APC, HS6ST1, PPP4R2, MT-ATP6, UBFD1, VIM, TCEAL9, PA2G4, TRIR, SPTBN2, DDOST, TSPOAP1, ALDH1L1, NME3, GRM1, MPP1, MLIP, GSS, RAB11FIP4, FHIT, HDGF, IER5, LDB3, C9orf78, CCT3, DOK6, ZCCHC24, COX11, MT-CO2, VPS51, PPP1R8, PPP1R14A, SAT2, RRS1, TMOD1, HELLS, SUDS3, NOP56, SQSTM1, NBR1, DPH6, CARHSP1, KAT6B, TNXB, MED25, PARM1, TFPT, PNRC2, RAB6A, NQO2, S100A8, CDKN1B, SPIN1, MT-ND4, UBTF, DGKB, KIF1A, SRXN1, PNMA1, ALKBH4, PDE6B, CBX6, BRI3BP, BMERB1, CRYL1, HNRNPH3, HEXIM1, LDLRAD4, RIMS2, RGS20, HSPH1, PAQR6, CEBPB, ALAD, SYNM, HIGD1B, PDIA6, STAT1, SUMO2, ACAA2, RHOU, TP53INP2, SPR, ZSWIM9, TSPYL1, PPA1, MT-CO3, MTCH1, HSPB1, SPCS1, ARIH1, IFIT3, ETNPPL, ARHGEF2, PDCD5, CCT6A, DDX50, GOLM1, SPARCL1, F3, ZMPSTE24, CCDC124, M6PR, MAFF, TMEM242, FAM177A1, GLIPR2, TIMM22, PCNX2, DNASE1L1, HTRA1, DERL1, POLR3D, SRSF9, HNRNPUL2, MAL, OSGEP, TRAPPC3, RABGAP1L, NDUFB6, TPPP3, ECSIT, DCTN3, ABLIM2, HSPD1, MAP3K10, CSTF3, S100B, ZSWIM8, LRP3, CES4A, MT-CYB, REXO2, RPH3A, SYNPO, ARL10, PRELID2, SGK2, ATN1, TNR, SAE1, ATRNL1, NKRF, PYURF, DPF1, COPRS, JDP2, TUSC1, RBM4B, DSTN, TCEAL3, DHRS12, ATXN2, CENPX, SDR39U1, PNMA8A, HPCAL1, PTMS, POLR1D, JMJD6
Column: 401_2026_2981_MOESM12_ESM.xlsx-LBD_vs_Ctrl_L6-Gene

Genes (780): PIM3, SUCLG2, TBC1D19, DNAJC15, VSTM2B, TPR, UBA1, ARFGAP2, FXYD4, CAPN9, OLFM2, SLC38A1, UBAP2, PACC1, STRN, SLC9A9, SLC12A4, SLC44A3, MED29, EEF1AKMT1, ADGRE5, OPALIN, BBS5, BMPR1B, GYG2, ETNPPL, GSTO2, SYTL2, PIH1D1, PCF11, PSMB2, CHURC1, NAALADL2, LYRM9, LUC7L2, GM2A, BTG1, ZCCHC24, MFF, IRAG1, SRSF9, NDST3, SH3GL3, EMD, RNF32, ZSWIM5, TDRD7, ZNF124, PIRT, ERRFI1, OPA3, ANAPC16, DGKG, SORBS1, NPY2R, PMP2, POFUT3, NMD3, ACTR3, RNASE4, ZSCAN30, FSTL1, CNN3, QTMAN, SLAIN1, MTMR7, PON2, SELENON, SEPTIN2, ANGPT1, CSGALNACT1, JPT2, LIX1, TTYH1, TRIP6, SLC18B1, SPR, IER3, VPS33B, EIF5B, SAMD8, PCNX2, FAAH, SLC38A2, AQP1, SEPTIN4, SH3BGRL, PLAT, FAXDC2, YJEFN3, DOCK7, DNAJC24, HGSNAT, CREB3L2, SUMF2, PPM1D, NHERF1, C3orf70, UBAP2L, RBP1, LIMA1, NID1, RFX4, FHIT, TNPO2, HMGN5, CCDC152, CEP83, KIFBP, HMGA1, UQCRQ, PARP4, PLXDC1, ACSBG1, HVCN1, WDR73, ZNF608, BLOC1S3, MST1, BCKDHB, DHRS4, DHDDS, NBN, GPRIN3, MRGPRF, TCAP, KIAA0319L, TPCN2, GLIPR2, SLC25A18, CYP2E1, SAP30BP, BTN3A3, TTC12, CHRDL1, SNCA, CCNE2, CRISPLD1, NTRK3, UNC13C, PTPRZ1, RUSF1, USH1C, WLS, GADD45G, GALNT6, SMPD1, SLC39A12, HDDC2, COPS7A, C1QL1, RANBP3L, PADI2, CP, TNS2, SPCS1, CCNYL1, SORCS2, GIN1, PAQR6, MYOM1, TMEM259, CDK19, ARHGAP1, CCT6A, ABCC9, FAM20C, ATP1B2, NDUFB6, SIRT1, PPA1, RNF227, ELMO2, PPP1R8, HERC6, GPT2, ZNF502, PLPP3, IDH2, ATXN2, TNFRSF21, TSNAX, TMEM164, MASP1, AZGP1, CIMAP3, ZBTB47, LHFPL1, PDE8B, ZNF286A, DYNC1H1, COX6A1, NOP2, AK8, SLC3A2, SLC44A2, SYNC, RETSAT, APLNR, CD109, ACAA2, MRFAP1, CYP7B1, EPHX2, FADS1, PLPPR1, NDUFV3, C6orf62, TRPC4AP, MMP28, ALKBH3, PRKCQ, RAB31, ANGPTL2, CROCC, BBOX1, APOD, CYB561D2, TENT4A, PACRGL, ANKFN1, FAM149B1, SULT1C4, SPACA9, NT5C, SLC35H1, RASL12, SPATA6, BGLAP, HMG20A, ZSWIM7, ITGA7, CDH4, CA5B, ELOVL5, FAM167B, SFXN5, HSPH1, VWA5A, TGFB3, MAFG, NBR1, LRRC8A, PDGFRA, SPX, PRELID2, EN2, SHISA4, DPYSL3, STING1, REV3L, ZFYVE16, BTN3A2, CKLF, AKAP19, TCIM, ZNRF2, PSMD7, LGALS3, IL17RC, ATF3, SLC15A4, CSPG5, PTPDC1, CCDC71L, RASSF4, ZNF501, CLN5, PTPRH, RMDN1, FARP2, BMP7, VCAM1, ZNF71, EXOC1, PPP1R3C, TMEFF1, CMTM5, CXCR4, CYB5R3, ARRDC4, CD82, AFF1, PHTF2, ARSA, BAZ2B, NEK3, ZDHHC15, HNMT, DPY19L3, COXFA4L2, REXO2, EXOSC6, RGS9BP, ALDH4A1, PHYHD1, ACTR10, F13A1, GATAD1, TAB3, OSGIN2, AGT, PSD4, GNG12, LARP6, HMGCLL1, SYT14, RCC1, TMEM128, GLO1, PURB, GLDN, FBXO7, NR2C1, STAT5B, FER, MVP, GPHN, HSPA1B, TTLL11, FAM47E, BORCS5, WIPI1, DDA1, ZNF316, VAMP5, CCDC191, APC, STON2, TCEAL9, B2M, ATPAF1, FBXW8, ERCC2, CLDN15, LSMEM1, FOXF1, CD99, TXNRD3, GOLIM4, CYB5R1, TENM4, BGN, ZNF292, ADHFE1, LRRCC1, POPDC3, DNAJB1, HNRNPH3, VAMP7, ALAD, TCN2, NPEPL1, TMBIM1, ACBD7, IGDCC4, ATG10, PMS2, YBX3, NOP16, AMOT, WBP11, LACC1, ZNF625, PAMR1, PLCD1, PARP9, PLCH2, DNAH1, LDLRAD4, KAT6B, PAPSS1, ARHGEF26, DCT, LAPTM4B, GABPB2, DSCAML1, SPAG16, FLNC, CRYL1, RETREG1, SSR3, ACTG1, PLCE1, F8, BACE1, EXOC4, ABCA3, FAM204A, ITGB4, TNFSF9, GSTCD, CCDC159, ACADSB, TRPV5, RGN, PLAAT4, SLC6A1, UNC80, ARHGEF6, WDR43, TUBGCP5, SNRPB, CA13, PLGRKT, LACTB2, AGA, ZNF396, LRRC41, HSPE1, UMAD1, CENPX, DMAC2L, APOA1, KEL, ZC3H7A, SGTA, NDUFAF3, POLR2F, TXNRD2, AGL, PDE7B, PALLD, AHSA1, CPNE3, WDR49, SLC25A11, CLYBL, HEPH, EXOC3, PARD3B, COLEC12, ENTPD2, SERPINE2, OXA1L, HADHB, GLIS3, TGFB2, IFI27L2, MIA, CD44, CSPG4, COL20A1, GET1, NEK7, HS6ST1, CHST1, LMOD1, DHX58, ENAH, RPH3A, ERLIN2, MAN2B1, SFXN1, GPD1, ABHD17C, ENTREP1, RHPN2, ZNF536, CRB1, PTBP2, ENKUR, SLC35F6, PDZD11, GTPBP1, VPS11, BBS4, EDN1, TRMT10A, MEGF11, WSB2, USP13, WWTR1, FAM149A, SPATA20, SREBF1, STEEP1, SEPSECS, CYP4V2, UBTF, STIMATE, PCM1, TRAPPC12, PRTFDC1, ARMCX6, CTNNA3, OCIAD2, PCDH17, SCMH1, GBP3, ATP10B, TAB1, ANGPTL4, NQO2, VPS39, ENOSF1, ELOVL1, ADA2, PIK3C2A, PSMB6, ANOS1, IFITM10, CAST, CHI3L2, LANCL1, COL6A2, GALNT15, XRRA1, TRAM1L1, UBA7, SULF2, C9orf78, RELA, SQSTM1, DPH6, NF1, NVL, NR4A1, UACA, ALDH1L1, LRIG1, SYNJ2BP, WASHC3, ZHX3, FH, CCDC82, APCDD1, OGFOD3, RMP64, ADSS1, RGS20, KIF6, MYT1, ODR4, HYDIN, ICA1L, CTSO, MOBP, GREB1L, PHLDB1, COLGALT1, OPHN1, GYS1, GRHPR, REPS1, LTBP1, FGF11, NGRN, PNRC2, GAB2, ZNF280D, HHATL, EVL, DNASE1L1, SCARA3, LIMK2, TSPYL1, TRIM22, ZNRF1, TST, ERG28, WDR13, KLHL21, ASCC2, ZKSCAN1, TMEM94, TP53TG5, CEP41, ANTXR1, GABRG3, ID4, B9D2, TMEM150C, SGK2, MAOB, ZDHHC1, TRAPPC9, DEDD2, TARS2, PATL2, SLC49A4, EVI5, HMGCL, COPZ2, PSAT1, NFKBID, SUPT4H1, TSLIG3B, COPG2, THBS4, FERMT2, ZMYND11, GGT5, PXDN, SLFN5, LTF, BCKDHA, ETFA, FKBP10, RO60, GPCPD1, ACKR3, CDK5RAP2, VPS52, ABHD12, DCAF11, SMAD5, GUF1, TSG101, TEX261, XPA, LGI4, FOS, IFITM3, SPARCL1, DHFR2, SDF2, TP53BP2, FAM227B, ARHGAP35, TCP11L1, ZFAND3, LDB3, ERBB2, SLC48A1, FKTN, ACOT11, PSEN2, GAL3ST1, TGFB1I1, ATRAID, TSC22D4, CCDC80, PPP4R2, MEX3B, DDR2, CMTM4, RIMKLB, UST, ZC3H13, NID2, PTBP1, IFT122, NRBP2, C6orf89, TK2, SCRN3, TFPT, DTNA, AGPAT4, HEPACAM, PEX3, IER5, MMD2, TTC8, POC1B, PSTPIP1, GPR107, TP53INP2, SPPL2B, POLR1D, PKN1, EEFSEC, FADS2, PLSCR4, JMJD6, KCNN3, APH1B, NIT1, VIM, PAAF1, MCUR1, CRMP1, G0S2, PEMT, TNFRSF10D, SLC38A3, CHMP4A, C4orf33, TM7SF2, LYPLAL1, EIF2AK2, RPRM, EGR1, CYP4F11, MYH15, DBT, C11orf65, HLTF, PI16, SLC25A20, C11orf24, HSD17B12, HLCS, KCTD9, SEC14L2, ELOVL2, ERI2, IL1RAP, DHCR7, IBTK, DCAF16, COL9A3, MLC1, WWP2, KIAA0232, MMRN1, F3, SCAPER, SERPINA3, ITGA6, KIF19, DPYD, SLC9A8, LMTK3, CD38, ZEB1, SVEP1, DNAJB6, TARS1, IFT54, DECR1, SNX22, ABI3BP, MKNK1, OGFR, CARNS1, HEXIM1, SMIM19, PA2G4, BMP8A, AGTRAP, ZBTB4, DHRS12, XRCC4, DDX3Y, KAT2B, YY1, SNX29, OPLAH, HSPA1A, OBSL1, TRIM14, CPT2, PTGFRN, IDUA, EFEMP1, NDST1, PTH1R, CUL2, ADCY3, DRC9, EPS8L2, GNLY, DDX60, DDOST, IWS1, SREBF2, HDGF, PTMS, SPP1, SYCE1, GADD45GIP1, SBF2, PCCB, RBM25, SCART1, PREX2, LHFPL3, ACADS, STX17, CHAC1, BABAM2, DLL3, RYR3, HOMEZ, PLEKHG1, PCYT1A, VCPKMT, VWA8
Column: 401_2026_2981_MOESM12_ESM.xlsx-LBD_vs_Ctrl_WM-Gene

Paper: PMC12835040 (part 5 of 6)
